Source: Rummagene, which extracts columns of genes from supplementary tables. Genes are given as human symbols even where the study used another organism, and not in the table's order.

Genes (281): ATG16L1 ATG5 ITGA6 UBE2D2 ITGA10 SLC4A11 SDC4 CDC45 ATG2B GRIP1 CD180 ITGB6 ATG7 UST SEMA3B RHOA CASP7 SEMA4B ANTXR1 SEMA4A ATG4A TLR4 CASP3 SEMA4G LRP1 TJP1 SPATA13 SDC3 ARAP1 CASP1 ATG14 RAB3GAP2 MCHR1 CXCR6 CASP4 UGT2B4 ITGA4 STAT1 SCARB2 TLR2 HSP90AB1 CHST15 ITGB7 SLC4A2 CSPG4 RAB6B BCAP31 SLC6A4 SLC10A5 ATG13 WIPI1 NOD1 TOR3A DDX3X UBE2Z BCAR1 LRP3 PMEPA1 ATG10 CDC42BPA CHSY1 HSPA2 CPE ITGB3 ARAP3 CSPG5 TLR6 NCAN CASP5 BCAN LGALS3 SEMA5B ITGB8 SLC4A10 CASP6 UBE2W CHST11 SLC10A4 RB1CC1 HSPA4L CHST13 ELL LRP11 UGT2A3 TSC1 CHST12 PKN2 PLXNA1 EGF VCAN PLXNA2 SLC4A9 UBE2D1 FZD8 CD81 FHOD1 UBC C4BPA GPC2 GPC1 ATG9A SEMA4D CLDN12 TNK2 SEMA3C FGFR3 SEMA6C LDLRAD2 CLDN15 GXYLT1 ATG3 ITGB1 UBE2E1 ELL3 FZD5 HBEGF SEMA4C MTTP PLXDC1 SEMA3A PECR PLXNA3 FZD9 HSPG2 EGFR CASP10 PTK2 C4BPB LRP8 APOE ELL2 DSE DERL1 ITGA7 SERPIND1 RAB23 GDNF ATG12 ATG2A DAPK2 MPDZ IFITM1 NPC1L1 SEMA3F OSBPL5 GPC4 AKAP5 SEMA3E LDLRAD3 LRP10 TLR5 SEMA6B GPC5 CHST14 CHPF2 LY96 CASP9 LRP1B ZNF420 FGFR1 ANTXR2 ITGB4 TLR8 FZD1 OCLN CHST7 PLXNC1 CSGALNACT1 LRP6 PLXNB2 TLR10 TPCN1 CASP8 ARSB OR52I1 CDC42BPB SCARB1 CFTR FSTL4 PLXDC2 GRIK1 ATG4B FZD2 CDC42BPG PIK3R4 SLC35C1 SLC4A8 ITGA1 TSC2 ARAP2 SEMA6A UBE2E2 DCN NR5A1 PEDS1-UBE2V1 FGFR4 PLXNB1 PXN CHSY3 CHST3 SDC1 GPC3 SMO B3GALT6 TLR9 SLC4A7 GSPT1 FGG SDC2 ULBP2 MGA ITGA5 ITGA3 SLC4A4 ITGA9 SCAF11 SLC10A1 FZD6 SLC12A5 CASP2 CAV2 CAV1 ITGA11 GPC6 SLC12A4 SEMA3G SLC4A5 SCUBE1 ITGA8 SLC4A1 ATF7IP PLXND1 FZD7 LRP4 PLXNB3 HMGB1 SEMA3D ULK1 FGFR2 HSP90AA1 SLC4A3 OCEL1 RBM48 UBE2K CHPF PLXNA4 FZD3 AGRN LRP2 SEMA4F LRP12 TAS2R1 CLDN25 SEMA6D PIK3C3 TLR7 FZD10 GRIA2 POLR1A PYGO1 ATG16L2 ITGB5 RAB4A B4GALT7 TLR3 FZD4 ITGB2 SEMA7A C1QA CASP12 BGN PXK LRP5 IFNB1 NANS HSPD1 BECN1 SLC9A2 RAB22A SEMA5A CLDN1
Column: srep08865-s2.xls-工作表1-Supplementary_Table_1_Oligos_for_the_sgRNA_library_construction
Caption: Supplementary InformationSupplementary table 1

Paper: PMC4352851
